Paper: PMC4480673
Gene lists read by software from the paper's tables and supplementary files (Rummagene). Names were converted to human gene symbols, whatever the organism studied; row order is not kept.

Column: v1.xml-Table_1-Gene
Genes (14): TFPI2 CTNNB1 AXIN1 RASSF1 SFRP1 ARID1A TERT GSTP1 SOCS1 ARID2 TP53 PTEN JAK1 APC
